Paper: PMC8900618
Gene lists read by software from the paper's tables and supplementary files (Rummagene). Names were converted to human gene symbols, whatever the organism studied; row order is not kept.

Column: mmc4.xlsx-I_Small_CNV_genes_redacted-GENENAME
Caption: variants affecting nearly a third of hESC lines (46/143, 32%; Figures S3B and S3C; **Tables S3**)  Table S3. Structural variants in hESC and control populations, related to Figure 4(A) Large fixed and mosaic structural variant calls made by DOC analysis of WGS data from 500 control samples. (B) Large (>1 Mbp) fixed and mosaic structural variant calls made by depth of coverage (DOC) and B allele frequency (BAF) analysis of WGS data, as well as MoChA analysis of “PsychArray” DNA microarray data. Complex events that could be separated into multiple segments were considered as single events for the purposes of reporting event frequencies. Chromosomal positions use the hg19 reference genome, lengths provided are in Mbp, and CN refers to copy number. Calls were considered real if confirmed across multiple analyses or by manual review. The identity of affected UCLA lines has been redacted. (C) Small CNVs called by DOC analysis in 121 cell lines. (D) Comparison of CNV calls made by high-density DNA microarray by Canham et al., Scientific Reports, 2015 that contained 22 of the same cell lines included in this study, although not necessarily at the same passage number. The results are summarized in (E). (F) Number of large structural variants and small CNVs per hESC line, and number of singleton CNVs per line considering all 121 analyzed lines regardless of relatedness. (G) False discovery rate (FDR) calculations from intensity ranked sum (IRS) analysis of small SNVs that had >1 or >2 “PsychArray” DNA microarray probes, organized by CNV size. (H) Gene overlaps from large CNV calls in 121 hESC lines made by DOC analysis. Note that some CNVs are reported in multiple rows if multiple splice isoforms are affected. Cell line names are redacted. (I) Gene overlaps of small CNVs observed in hESCs. Cell line names are redacted. (J) Subset of genes overlapping with small CNVs affecting cancer-associated genes
Genes (1840): AARS1, ABAT, ABCA13, ABCB1, ABCB5, ABCC2, ABCC4, ABCC6, ABHD6, ABL2, ABR, ACACA, ACAD11, ACBD6, ACOT1, ACOT11, ACOT2, ACOT8, ACOX1, ACSL1, ACSM2A, ACSM2B, ACSS3, ACTR1B, ACTR2, ACYP1, ADAM10, ADAM19, ADAM32, ADAMTS14, ADAMTS6, ADAMTSL1, ADAMTSL3, ADAR, ADCK1, ADCY2, ADCY8, ADCY9, ADGRB3, ADGRE3, ADGRG1, ADGRG3, ADGRG7, ADGRL2, ADGRL3, ADK, AFAP1L2, AFDN, AFF3, AFG2A, AFTPH, AGBL1, AGBL4, AGMAT, AGMO, AGO1, AGO2, AHI1, AHNAK2, AIPL1, AK8, AK9, AKAP13, AKAP6, AKNAD1, AKR1C3, AKR1C8, ALDH1A2, ALDOA, ALK, ALLC, ALPG, ALPP, ALX4, AMDHD2, AMOTL1, AMY2A, AMY2B, ANGPT1, ANGPTL6, ANKRD11, ANKRD12, ANKRD18A, ANKRD24, ANKRD28, ANKRD30A, ANKRD30B, ANKRD30BL, ANKRD36, ANKRD36C, ANKS1B, ANKS3, ANKUB1, ANO1, ANO2, ANO3, ANO4, ANO8, ANOS1, ANTXRL, ANXA8L1, APBA1, APOBEC3A, APOBEC3F, APOBEC3G, APOC1, APOL3, APOL4, AQP12A, ARFGEF1, ARHGAP10, ARHGAP11B, ARHGAP15, ARHGAP24, ARHGAP26, ARHGAP32, ARHGAP8, ARHGEF18, ARHGEF35, ARHGEF37, ARL17B, ARL2, ARMC2, ARPP21, ARRB1, ARSB, ART3, ASAH2B, ASCC1, ASCL3, ASMT, ASMTL, ASPHD1, ASTN2, ATAD3B, ATAD3C, ATAD5, ATCAY, ATF1, ATF7IP2, ATG10, ATG7, ATP10B, ATP13A4, ATP2B4, ATP2C2, ATP6V1B1, ATP8B3, ATP9B, ATRNL1, ATXN2, ATXN7L1, AUNIP, AUTS2, AVEN, AVL9, AXDND1, B3GALT1, B3GAT2, BACH1, BAG3, BBS4, BBS9, BBX, BCAR3, BCAS1, BCAS3, BCL2L1, BCL2L11, BCL2L13, BCL2L14, BCL7A, BDP1, BEAN1, BEND2, BEND7, BHLHA9, BHMT2, BICC1, BICD1, BICDL2, BIRC6, BNC2, BOK, BOLA2B, BORCS5, BRDT, BRF2, BRI3, BTAF1, BTBD9, BTNL3, BTRC, BZW2, C11orf58, C12orf42, C12orf75, C16orf54, C16orf90, C19orf38, C1QTNF7, C1orf185, C2, C22orf23, C22orf42, C2CD2, C2orf15, C2orf80, C6, C8orf33, C9orf152, CA1, CA10, CACNA1B, CACNA1C, CACNB2, CADPS, CADPS2, CALM2, CALN1, CAMKMT, CAPN10, CAPN14, CASP12, CASR, CAST, CATSPER2, CATSPER4, CAV2, CBR1, CCAR1, CCDC102B, CCDC125, CCDC127, CCDC144A, CCDC146, CCDC148, CCDC169-SOHLH2, CCDC171, CCDC3, CCDC32, CCDC50, CCDC61, CCDC66, CCDC74A, CCDC77, CCM2L, CCND3, CCPG1, CCR3, CCSER1, CCZ1, CCZ1B, CD109, CD177, CD1D, CD2AP, CD99L2, CDC25C, CDC40, CDC42BPA, CDC42EP3, CDH12, CDH13, CDH20, CDH8, CDH9, CDIPT, CDK11A, CDK11B, CEACAM21, CEL, CELA3A, CELA3B, CELF1, CEMP1, CENPQ, CEP15, CEP72, CERS5, CES1, CFAP20DC, CFAP299, CFAP57, CFAP61, CFAP92, CFDP1, CFHR1, CFHR2, CFHR3, CGB1, CGB7, CHAMP1, CHD5, CHIC1, CHMP3, CHN2, CHODL, CHPT1, CHRM5, CHST8, CIBAR2, CIMAP1D, CIMIP4, CIMIP6, CINP, CKMT1A, CKMT1B, CLCNKB, CLDN6, CLDN9, CLEC16A, CLEC1A, CLIP1, CLN3, CLPS, CLPSL1, CLSTN2, CLTA, CLVS1, CNDP1, CNKSR3, CNOT1, CNOT10, CNOT2, CNTLN, CNTN1, CNTN5, CNTNAP2, CNTNAP3B, CNTNAP4, CNTNAP5, COL14A1, COL22A1, COL24A1, COL4A1, COPG2, COPZ1, CORO1A, CORO2A, COX14, COX4I2, COX5B, CPA3, CPAMD8, CPEB2, CPNE4, CPNE8, CR1, CRCP, CREBRF, CREM, CRIPT, CRLF2, CROCC, CRPPA, CSF2RA, CSH1, CSH2, CSMD1, CSMD3, CSNK1A1, CSNK1G2, CSNK2A2, CSRNP3, CSTPP1, CT45A5, CTAGE4, CTCFL, CTDSPL, CTNNA3, CTNND2, CTSE, CUBN, CUX1, CWC25, CWF19L2, CXCL12, CYB5B, CYFIP1, CYP21A2, CYP2A6, CYP2A7, CYP2C9, CYP2D6, CYP2E1, CYP3A43, DAB2, DAGLB, DAP, DAP3, DAPL1, DBF4B, DCAF1, DCC, DCDC1, DCDC2, DDAH1, DEFB115, DEFB116, DEFB118, DEFB119, DEFB121, DEFB123, DEFB124, DEFB125, DEFB4B, DENND1A, DENND5A, DEPDC1B, DET1, DGCR6, DGKB, DHCR24, DHRS4L2, DHRSX, DHX30, DHX40, DIAPH2, DIO2, DIP2B, DIP2C, DKK2, DLEC1, DLG1, DLG2, DLGAP1, DMBT1, DMD, DMGDH, DMXL1, DNAH3, DNAH8, DNAJC15, DNAJC16, DNAJC24, DNAJC5, DNAJC7, DNAJC8, DNHD1, DNM2, DOC2A, DOCK5, DOCK8, DOK6, DOK7, DPH6, DPP10, DPP6, DPP9, DPYD, DRC9, DSCAM, DSCAML1, DTNB, DUOX2, DUSP15, DUSP22, DYNC2H1, DYNLT3, DZIP1L, DZIP3, EBNA1BP2, ECPAS, EDEM1, EDIL3, EFCAB11, EFCAB12, EFCAB5, EFCAB8, EFNA5, EFR3B, EGLN3, EIF4E, ELAPOR1, ELF5, EMID1, EML1, ENOX1, ENTREP2, EP300, EPB41, EPHA3, EPPK1, EPS15, EPS8, ERBB4, ERBIN, ERICH1, ERVV-1, ESR1, EXD3, EXOC2, EXT1, EXTL3, EYA1, EYA4, EYS, EZH2, F2RL2, FAF1, FAHD2B, FAM135B, FAM149A, FAM153A, FAM169A, FAM177A1, FAM178B, FAM227B, FAM47E, FAM90A1, FAM90A26, FANCC, FBLN5, FBRSL1, FBXL7, FBXO36, FBXO42, FBXO47, FCGBP, FCGR2A, FCGR2B, FCGR3A, FCGR3B, FCN3, FER1L6, FEZ2, FFAR3, FGD4, FGF12, FGF13, FGF14, FGFBP3, FGGY, FGL1, FHAD1, FHIP1A, FHIT, FILIP1, FIMP1, FIP1L1, FKBP5, FKRP, FLOT1, FLYWCH1, FLYWCH2, FMN2, FMNL2, FNBP4, FNIP1, FNIP2, FOLH1, FOXD4, FOXD4L1, FOXO1, FOXS1, FPGT-TNNI3K, FRAS1, FREM3, FRMPD4, FRYL, FSTL1, FSTL5, FTSJ1, FUT5, FUT8, FXYD2, G3BP2, GABBR1, GABBR2, GABRB1, GABRB3, GABRG3, GAL3ST1, GALK2, GALM, GALNT13, GALNT15, GALNT18, GALNTL6, GAREM1, GAS6, GBE1, GBP3, GCLC, GCNT1, GDAP1, GDPD3, GFRA2, GGACT, GH2, GHR, GLRA3, GLT1D1, GLYATL1, GLYATL2, GMDS, GNAL, GNAO1, GNB1, GNE, GNGT1, GOLGA8A, GOLGA8H, GOLGA8S, GOLPH3, GPC5, GPC6, GPHN, GPM6A, GPR156, GPR158, GPR161, GPR35, GPR42, GPSM2, GRAMD1B, GRAMD1C, GRAMD2A, GRAMD4, GRHL2, GRIA1, GRID1, GRID2, GRID2IP, GRIK2, GRIK3, GRIN3A, GRM5, GRM7, GRM8, GRPEL2, GSDMD, GSKIP, GSTM1, GSTM2, GSTT2, GTF2A1L, GTF2F1, GTF2IRD2, GTPBP3, GUCA1C, GUCY1A1, GUCY1A2, GYPA, GYPB, GYPC, GYPE, H1-5, H2AC13, H2AC14, H2AC15, H2AC16, H2AC17, H2BC13, H2BC14, H2BC15, H2BC17, H2BW1, H2BW2, H3C10, H3C11, H3C12, H4C11, H4C12, H4C13, HACD2, HACE1, HAPLN4, HBD, HBE1, HBG1, HBG2, HCAR1, HCFC1R1, HCK, HCN1, HEATR4, HECW1, HERC2, HEXA, HFM1, HGFAC, HIF3A, HIP1, HIRIP3, HK3, HLA-DRB1, HLA-DRB5, HLCS, HM13, HPSE2, HS6ST1, HS6ST2, HSD17B1, HSD17B14, HSD17B4, HSF2BP, HSPA1A, HSPA6, HTRA1, HUWE1, HYDIN, ID1, IER3, IFI16, IFITM2, IFT38, IFT52, IGF1, IGFL3, IHO1, IKBIP, IL17B, IL18R1, IL1RAPL1, IL1RAPL2, IL32, IL33R, IL34, IL4R, IL9R, IMMP2L, INO80E, INPP5B, INTS2, IPCEF1, IPO11, IQCC, IQCJ, IQCJ-SCHIP1, IQGAP2, IQSEC3, ISLR2, ITGA6, ITGAE, ITPR2, ITPRID1, ITSN1, JAKMIP1, JHY, JMJD1C, JPH2, JRKL, KALRN, KANK1, KANK2, KANSL1, KATNIP, KCNAB1, KCNB2, KCNC2, KCND2, KCNE1, KCNH5, KCNIP1, KCNIP4, KCNJ12, KCNMB2, KCNS3, KCTD13, KCTD20, KCTD5, KCTD8, KDELR2, KDM2A, KDM3B, KHDRBS2, KIAA0319L, KIAA1217, KIAA1328, KIAA1671, KIF19, KIF1A, KIF22, KIF24, KIF26B, KIF27, KIF2A, KIF6, KIR2DL1, KIR2DL3, KIR2DL4, KIR3DL1, KIR3DL3, KLB, KLHL1, KLHL27, KLK15, KLK9, KLKB1, KLRC1, KLRC2, KLRC3, KMO, KMT2C, KMT5A, KPNA6, KREMEN2, KRT34, KRT77, KRTAP2-3, KRTAP2-4, KRTAP4-6, KRTAP9-3, KRTAP9-6, KRTAP9-7, KSR2, L3MBTL2, LARGE1, LARP1, LARS2, LCE1D, LCE2B, LCE2D, LCE3A, LCLAT1, LDLRAD3, LDLRAD4, LHFPL6, LHFPL7, LHX2, LIAT1, LILRA2, LILRA3, LILRA6, LILRB1, LILRB2, LILRB3, LIMA1, LIN54, LINGO1, LINGO2, LIPC, LIPE, LITAF, LMLN, LMOD1, LNX1, LNX2, LPA, LPAR6, LPIN2, LRBA, LRCH3, LRFN2, LRMDA, LRP1B, LRRC14B, LRRC20, LRRC28, LRRC36, LRRC37A3, LRRC3B, LRRC4C, LRRC53, LRRC7, LRRFIP1, LRRN4, LRRTM3, LRRTM4, LRSAM1, LSAMP, LTBP1, LUZP2, LYG1, LYG2, LYST, MACC1, MACROD2, MAGEA1, MAGEA6, MAGEA9, MAGI1, MAGT1, MALL, MAMDC2, MAML2, MAMSTR, MAP2K3, MAP3K15, MAP3K21, MAP4, MAP4K2, MAP4K5, MAP7, MAPK10, MAPK3, MAPK6, MATN1, MAZ, MB, MCEE, MCFD2, MCM3AP, MDGA2, ME3, MECOM, MED13, MED13L, MED16, MED30, MEF2A, METTL24, MGAM, MGAT4A, MGAT4C, MGLL, MICA, MICALL1, MICB, MICU1, MID1, MIDEAS, MIER2, MIPOL1, MIS18BP1, MISO1, MKKS, MLIP, MMP25, MMP26, MMUT, MOB1A, MOB3B, MORN3, MOXD1, MPV17L2, MPZL1, MRGPRG, MRGPRX1, MROH7, MROH8, MRPS22, MRPS27, MRPS9, MSH3, MSI2, MSL1, MSR1, MSRB2, MSTO1, MTG1, MTHFD2L, MTMR12, MTMR3, MTX3, MUC12, MUC16, MUC17, MUC19, MUC20, MUC22, MUC3A, MUC4, MUSK, MVP, MYBPC2, MYH4, MYLK2, MYO10, MYO15A, MYO5B, MYO9A, MYT1L, MZT2A, NAA15, NAALADL2, NACC2, NADK, NALCN, NALF1, NARS2, NAT8, NAV3, NBEA, NBEAL1, NBPF1, NBPF10, NBPF15, NBPF9, NCAM1, NCAM2, NCF1, NCK1, NCK2, NCOA7, NCOR1, NDST3, NDST4, NDUFA1, NDUFAF2, NECTIN3, NEDD4L, NEK1, NELL1, NEURL1, NIPA1, NIPA2, NIPAL2, NKAIN2, NKAIN3, NLGN1, NLN, NLRP2, NLRP7, NME7, NOL4L, NOS1AP, NOTCH2, NOX4, NPFFR2, NPHP3, NPL, NR1H3, NR1H4, NR3C2, NRF1, NRG2, NRG3, NRG4, NRP1, NRXN3, NSD3, NSG1, NTF4, NTM, NTSR1, NUCB2, NUDCD1, NUDT3, NUMB, NUP205, NUP210, NUP210L, NUP98, NXN, NXPE1, OCM, ODF4, OLFM3, OPTN, OR1F1, OR2B2, OR2B6, OR2L13, OR2T10, OR4C11, OR4C3, OR4C5, OR4F6, OR4K1, OR4K2, OR4K5, OR4M1, OR4M2, OR4N2, OR4N4, OR4Q3, OR52D1, OR52N5, OR5P2, OR5P3, OR7A5, OR9G1, ORC4, ORM1, ORM2, OSBPL10, OSBPL11, OSTC, OSTN, OTOA, OTUD7A, OTULINL, OXR1, P3H2, PAAF1, PACRG, PADI4, PAGE2, PAGR1, PALB2, PANK2, PAPSS1, PAQR4, PAQR5, PARD3B, PARD6G, PARG, PATJ, PBLD, PC, PCCA, PCCB, PCDH10, PCDH11X, PCDH15, PCDH9, PCDHA1, PCDHA10, PCDHA11, PCDHA12, PCDHA13, PCDHA2, PCDHA3, PCDHA4, PCDHA5, PCDHA6, PCDHA7, PCDHA8, PCDHA9, PCDHB2, PCDHB3, PCDHB4, PCDHB6, PCDHB7, PCDHB8, PCDHGA1, PCDHGA2, PCDHGA3, PCDHGA4, PCDHGA5, PCDHGA6, PCDHGA7, PCDHGA8, PCDHGB1, PCDHGB2, PCDHGB3, PCDHGB4, PCNX1, PCSK6, PCYOX1L, PCYT1A, PDCD6, PDE10A, PDE11A, PDE1C, PDE4D, PDE4DIP, PDE8A, PDE9A, PDGFD, PDGFRA, PDLIM3, PDPK1, PDPR, PDRG1, PDS5A, PDSS1, PDSS2, PDXDC1, PDXK, PDZD2, PEAK1, PEX14, PEX2, PEX5L, PFKP, PGA4, PGA5, PHACTR1, PHACTR2, PHACTR3, PHACTR4, PHC2, PHYHD1, PIGF, PIGU, PIK3C2A, PIK3C2G, PIP, PITPNC1, PIWIL2, PKHD1, PKIA, PKMYT1, PKNOX2, PLAC8, PLCB1, PLCD3, PLCG2, PLCXD3, PLEKHB2, PLEKHG4B, PLEKHG5, PLEKHM3, PLPP3, PLPP4, PLPPR5, PLSCR5, PMM2, PNPLA4, PNPLA7, POGZ, POLA2, POLR3B, POTED, POU5F1, PPARA, PPARD, PPARG, PPFIA2, PPHLN1, PPIL4, PPM1B, PPM1H, PPM1L, PPP1R16A, PPP1R36, PPP2R1B, PPP2R2B, PPP2R2C, PPP2R3A, PPP2R3B, PPP2R5E, PPP3CA, PPP4C, PPP4R4, PPTC7, PRAM1, PRAMEF1, PRAMEF11, PRAMEF2, PRB1, PRB2, PRDM7, PREPL, PRIMPOL, PRKCB, PRKCI, PRKG1, PRKN, PRORP, PRPH, PRPSAP1, PRR16, PRR4, PRR5-ARHGAP8, PRRT2, PRSS35, PRSS48, PRSS50, PSD3, PSG1, PSG11, PSG4, PSG5, PSG6, PSG8, PSG9, PSMA8, PSMD9, PSPN, PTBP2, PTGFR, PTPN13, PTPRA, PTPRD, PTPRG, PTPRH, PTPRK, PTPRM, PTPRO, PTPRR, PYDC2, QPCT, QPRT, QRFPR, QTRT1, RAB11FIP2, RAB27B, RAB3A, RAB3C, RAB6A, RAB7A, RABGAP1L, RALGAPB, RALYL, RANBP10, RAP1GAP2, RAP2A, RAPGEF6, RARRES1, RASAL2, RASGEF1A, RASGRP3, RB1, RBBP8, RBFOX1, RBFOX3, RBM25, RBM47, RBM6, RBMS2, RBPJ, RBPMS, RC3H1, RCAN2, RCC1, REEP5, REM1, RERE, REV1, RFPL4AL1, RFTN1, RFTN2, RGL3, RGS7BP, RHCE, RHD, RHEX, RHOBTB3, RHOJ, RIC1, RILPL2, RIMBP2, RIMS1, RLN2, RMDN3, RNF103-CHMP3, RNF113A, RNF122, RNF13, RNF170, RNF220, RNF38, RNLS, ROBO1, ROBO2, ROCK2, ROR2, RPA2, RPH3AL, RPL35A, RPN1, RPS23, RPS3A, RPS6KC1, RPS9, RPTOR, RRP7A, RSL1D1, RSPH10B2, RSPH6A, RSRC1, RSRP1, RUBCN, RUNDC3B, RUNX1, RXFP1, RYR1, RYR3, SAAL1, SAE1, SAFB, SAGE1, SALL1, SALL3, SAMD4A, SARDH, SART1, SBF2, SCAF8, SCAI, SCAP, SCAPER, SCGB2B2, SCN3A, SCN9A, SCOC, SCP2, SDC2, SDHA, SDIM1, SDK1, SEMA4B, SEMA6D, SERHL2, SERPINB3, SERPINB4, SERPINB8, SESN3, SESTD1, SETD4, SETDB1, SEZ6L2, SFMBT1, SGCD, SGCZ, SGK1, SGSM1, SH3D19, SH3RF3, SHISA9, SHLD1, SHOX, SHPK, SHTN1, SIGLEC14, SIGLEC5, SIL1, SIMC1, SIRPB1, SKAP1, SKOR2, SLA2, SLBP, SLC11A2, SLC12A7, SLC16A5, SLC1A1, SLC22A10, SLC22A25, SLC24A2, SLC25A18, SLC25A21, SLC25A24, SLC27A6, SLC2A14, SLC2A3, SLC2A5, SLC30A7, SLC30A8, SLC35E2B, SLC35F2, SLC35F4, SLC38A5, SLC39A11, SLC39A14, SLC3A1, SLC4A10, SLC4A4, SLC51A, SLC66A1, SLC9A9, SLCO1A2, SLCO1B3, SLCO3A1, SLCO4C1, SLF1, SLX1A, SLX4, SMAD1, SMARCA2, SMCO2, SMDT1, SMG1, SMOC2, SMYD3, SMYD4, SNCA, SNRPN, SNTG1, SNX15, SNX25, SNX29, SNX7, SNX8, SOCS5, SOHLH2, SORBS2, SORD, SOX6, SPAG17, SPAST, SPATA13, SPATA31A6, SPATA31E1, SPATA45, SPCS3, SPESP1, SPG7, SPIDR, SPIN1, SPINT4, SPIRE2, SPMIP2, SPN, SPOCK1, SPOCK3, SPRN, SRBD1, SRGAP2, SRGAP3, SRP19, SRPK2, SRRM4, ST18, ST8SIA4, STAMBPL1, STEAP2, STIM1, STIM2, STK17A, STK3, STK33, STON1-GTF2A1L, STON2, STPG2, STPG4, STRC, STX8, STXBP6, SUCLA2, SUGCT, SULT1A1, SULT1A3, SULT2A1, SUMF1, SUMO2, SUPT3H, SV2B, SV2C, SVIL, SVOP, SYAP1, SYMPK, SYTL2, SYTL5, TAB2, TACR1, TACR3, TADA2A, TAF4B, TAF7L, TAFA1, TANC1, TANGO6, TAOK1, TAOK2, TAOK3, TARS3, TAS2R14, TAS2R39, TAS2R43, TBC1D2, TBC1D28, TBC1D3, TBC1D31, TBC1D5, TBCE, TBCK, TBL1X, TBX6, TBXT, TCAF1, TCAIM, TCERG1L, TCF12, TCF20, TCF4, TEAD1, TECRL, TEF, TENM2, TENM3, TENM4, TESPA1, TEX15, TGFBR3, TGIF1, TH, THADA, THOC2, THOC3, THOC6, THSD4, THSD7B, TIAM2, TJP2, TJP3, TLCD3B, TLK2, TLN2, TM2D3, TM4SF20, TM6SF2, TM9SF4, TMC5, TMC7, TMEM11, TMEM123, TMEM132C, TMEM132D, TMEM158, TMEM161B, TMEM179, TMEM192, TMEM217, TMEM219, TMEM232, TMEM255B, TMEM267, TMEM39B, TMIGD1, TMIGD2, TMLHE, TMPRSS11D, TMSB15B, TMTC1, TNFAIP1, TNFRSF10D, TNFRSF12A, TNFSF13B, TNIK, TNKS, TNKS2, TNN, TNNI3K, TNRC18, TNRC6B, TOP3B, TOPBP1, TOX4, TP53, TP63, TPH2, TPM4, TPPP, TPRG1, TPTE, TPX2, TRARG1, TRAT1, TRDN, TRIM16, TRIM2, TRIM34, TRIM43, TRIM44, TRIM48, TRIM49C, TRIM5, TRIM52, TRIM6-TRIM34, TRIM65, TRIML1, TRIML2, TRMO, TRPM3, TRUB1, TSC22D1, TSNARE1, TSNAX, TSPAN15, TSPAN7, TSPAN8, TSPAN9, TTC21A, TTC27, TTC28, TTC29, TTC34, TTC6, TTC7A, TTC7B, TTC9, TTLL11, TTLL8, TTLL9, TUBA1C, TUBA3E, TUBB8, TUBGCP5, TUSC3, TVP23B, TVP23C, TVP23C-CDRT4, TXLNB, TXNRD1, TYR, TYW1, UBAP2, UBE2D2, UBE2D3, UBE2K, UBQLN3, UGT2A1, UGT2A2, UGT2B15, UGT2B17, UGT2B28, ULBP3, ULK4, UNC13C, UNC5A, UNC79, UPK3B, UPP2, URM1, USP17L10, USP17L13, USP17L2, USP30, USP32, USP54, UTRN, UTS2, UTS2B, VANGL1, VAV1, VAV3, VBP1, VCX, VPS13B, VPS33A, VPS41, VPS53, VSIG10, VSTM1, VWA8, VWCE, WASF3, WDR20, WDR35, WDR46, WDR47, WDR62, WDR72, WDR76, WDSUB1, WFDC11, WFDC8, WNK1, WNT5B, WNT9B, WWOX, WWP2, WWTR1, XIAP, XIRP2, XKR3, XKR7, XKR9, XPO4, XRCC4, XRN2, XRRA1, XYLT1, YPEL3, YTHDF2, YWHAE, ZBTB20, ZBTB38, ZC2HC1B, ZC3H11D, ZC3H18, ZC3H3, ZC3H6, ZC3H7A, ZC3H7B, ZCWPW1, ZDHHC11, ZDHHC11B, ZDHHC14, ZFAND3, ZFP14, ZFP2, ZFP37, ZFP42, ZFP64, ZFPM1, ZFYVE16, ZG16, ZGRF1, ZHX3, ZIC1, ZMIZ1, ZMYM5, ZMYND11, ZNF100, ZNF14, ZNF143, ZNF200, ZNF205, ZNF213, ZNF260, ZNF263, ZNF275, ZNF277, ZNF28, ZNF286A, ZNF346, ZNF385B, ZNF385D, ZNF407, ZNF41, ZNF420, ZNF423, ZNF438, ZNF44, ZNF443, ZNF454, ZNF462, ZNF486, ZNF487, ZNF488, ZNF490, ZNF554, ZNF560, ZNF566, ZNF589, ZNF595, ZNF596, ZNF600, ZNF606, ZNF611, ZNF630, ZNF658, ZNF66, ZNF664, ZNF665, ZNF675, ZNF682, ZNF700, ZNF705B, ZNF705G, ZNF763, ZNF772, ZNF793, ZNF799, ZNF814, ZNF83, ZNF835, ZNF839, ZNF875, ZNF878, ZNF880, ZNF90, ZNF92, ZNG1A, ZNG1B, ZNRF3, ZPBP, ZSCAN10, ZSCAN18, ZSCAN2, ZSCAN5A, ZSWIM5

Column: mmc4.xlsx-J_Deletions_cancer_redacted-Gene_Symbol
Genes (19): AKT3, ALK, BHLHE40, CAST, CD1D, CDH13, CNTNAP2, CTDSPL, EP300, KMT2C, LIMA1, MTUS1, MUC17, PPP2R2C, PRODH, PTPRK, SDHA, SMYD4, TP53

Column: mmc5.xlsx-B_Fertility_SNVs-gene
Caption: analysis revealed 14 unique heterozygous missense variants across 10 genes in 15 hESC lines (**Table S4**)  Table S4. Sequence variants in hESCs, related to Figures 5 and 6(A–C) High confidence, high quality SNVs observed in hESCs that are likely deleterious, as defined by being rare in ExAC (AF < 0.001), and having a CADD score of 20 or higher as well as a DANN score of 0.99 or higher. For a description of column headings, please see STAR Methods. Highest confidence variants are shown in red font. Variants are organized by their likely relevance to cancer based on their coding changes in a COSMIC Tier1 gene, the presence of at least two instances of that specific variant in COSMIC, and the bioinformatic prediction (FATHHM) of cancer-association (A), as well as their presence in genes reported to have association with fertility in the literature, are likely loss-intolerant (LOEUF < 0.33) and are associated with autosomal dominantly inherited disease in the CGD database (B). These filters did not capture variants in CFTR, which may contribute to sub-fertility in the heterozygous state. C) Variants in genes that are loss-intolerant (LOEUF <0.33), annotated as associated with autosomal dominant human disease in CGD, and carrying variants that are extremely rare in ExAC (AF <1 × 10−5) and bioinformatically predicted to be pathogenic FATHMM-XF >0.75, DANN >0.999. (D) Validation of variants highlighted in the manuscript text in whole exome sequencing data. Two variants that did not pass automatic QC were manually confirmed by IGV in both WES and WGS datasets. (E) Potentially mosaic variants from whole exome sequencing, reproduced from Merkle et al., Nature, 2017. (F) Summary statistics of large CNV, singleton small CNV, and singleton SNVs in genetically unrelated cell lines used for linear regression. (G) Results of linear regression of genetic variant burden summarized in (F) and variables relevant to cell culture and ancestry
Genes (57): AARS2, ADAM2, AFF2, AIRE, AK7, ARMC2, BBS1, BLM, BMP15, CDC14A, CFAP251, CFTR, CHD7, CYP2E1, DIAPH2, DNAH1, DNAH5, EIF2B3, EIF2B5, ERCC6, ESR1, ESR2, FANCM, FGFR1, FMR1, FSIP2, GALT, HFM1, HYDIN, LARS2, LEPR, MAMLD1, MCM8, MCM9, MEIOB, MSH5, NPHP4, PATL2, PCSK1, PLCZ1, PMFBP1, PSMC3IP, SEMA3A, SLC26A8, SPATA16, STAG3, SUN5, SYCE1, TDRD9, TEX14, TEX15, TSGA10, VASN, VDR, WEE2, WT1, ZP3

Column: mmc5.xlsx-D_Confirmation_of_SNV-Unnamed_0
Genes (27): AFF2, APC, ATM, BRCA2, CHD7, COPA, DIAPH2, EEF2, EGFR, FBXO38, FGFR1, GATA2, HIVEP2, KDR, KMT2E, MAP3K7, MITF, PDGFRB, PTPRT, RET, RYR2, SEMA3A, SPAST, TNFRSF1A, TP53, VHL, WT1
